Gene lists read by software from the paper's tables and supplementary files (Rummagene). Names were converted to human gene symbols, whatever the organism studied; row order is not kept.

Genes (337): PALM3, RBM34, CD2, GZMA, FCHO1, AGER, RASGEF1B, WDFY2, KLF12, EIF4A1, PTK7, OBSL1, ENPP1, CLTCL1, CXCL9, JAG2, GAMT, COMP, FABP2, SNTB1, NAAA, SGMS2, HAUS7, EDA, NES, NAT2, PLAC8, AKR1E2, ABCB6, PRR36, A1CF, HHLA2, PRRX2, KRT15, KIF21B, CALB2, ATG9B, PAQR3, SNCG, SENP8, C18orf32, EGFL8, CXCL10, XKRX, TBX19, TLR3, ZNF440, ZNF844, HOXA3, TRIM36, DNASE1L3, CHAC2, SRCIN1, PAQR6, TBKBP1, GBP3, TTPA, NEK8, TUBB2B, CCL28, BCAS1, AKAP5, REG4, TOX, CASP1, LRRC66, SLC2A6, TMEM252, BCAM, JAK2, ZNF675, PTGER2, ENO2, RNF186, BTBD19, SAMD13, KLK6, CEACAM7, TRIM66, RGL3, NLGN2, REG1A, UCHL1, STRADA, SHANK3, AARSD1, LY6G6C, SERPINE1, SMPDL3A, LINGO1, C1QTNF6, CLCA1, AVIL, TNMD, NR3C2, RASSF10, SLC2A3, FAM171B, CD70, ACCS, TMPRSS13, OLFM2, FRS3, ELAPOR1, DBN1, ZNF383, C4orf33, APOBEC1, CYB5R2, SESN3, SALL4, QTGAL, TRPV4, ZNF136, EDAR, CPNE8, RANBP17, RILPL1, MC1R, TM4SF20, ZNF512B, GPC1, RAB3IL1, HOXA7, DTNB, TMCC3, CXCL14, SPAG16, CXCL11, TPK1, BTNL3, GRB7, ELFN1, BMP8A, SLC9A2, SLC11A1, ARAP3, RAB27B, GABBR1, HOXB3, RASIP1, MPP3, ASB16, N4BP3, ISYNA1, GLIS2, LEMD1, SERHL2, PPM1K, SCARA3, NOTCH4, PALD1, STOX1, GPSM1, CNIH3, LTBP3, CELSR1, COXFA4L3, PRSS33, PARP6, NCKAP5L, P2RY14, IL17RD, L1CAM, FAS, CERCAM, LMTK3, EFNA2, CNGA1, SEMA3A, CSAD, PCK1, CADM4, BCO1, S100A2, ITM2A, GPC3, ADAMTS7, EIF4E3, IL23A, HOXA4, NXPE1, PKP1, UBXN10, FJX1, LYPD3, RENBP, MAPK15, MOB3B, LAMA5, ENO3, GPX3, COX20, HOXB8, FAM50B, BCL2, ADAMTSL4, YBX2, TEAD2, FAM24B, AKR7A3, LOXL3, SLC1A1, MPZ, SLC16A9, NOS3, KIFC3, SMARCA1, CASP5, TUBG2, CRABP2, CACNB1, FZD2, ZCWPW1, BRICD5, ACOX2, LPL, TFCP2L1, DNAH1, MAPK8IP1, CTSF, FRMD3, IQGAP2, PPP2R3B, SOCS2, IL11RA, FBLN2, DOCK11, SKAP1, MMP17, SLC27A1, ADAMTS14, KLRB1, SNED1, PIERCE2, SIRT4, CASP10, DCBLD2, SLC4A11, GPRC5D, CHKB, DLG4, EEPD1, REG1B, KLHL35, CAPN13, ATOH1, SLC29A4, IL7, WNT3, MSH5, ZNF555, ETNK2, RMDN2, HEYL, AKAP7, DTX3, KIF26B, SH3TC2, DUOXA2, PPP1R3E, IL15, INHBB, MARCO, LRRC31, VWA5A, FREM1, NR4A1, RABL2A, WASF1, KLC1, HOXB5, LDLRAD4, DENND5A, GPR132, PTPRS, FBF1, HOXA2, DNAAF11, SMYD3, HOMER3, ZNF532, FYN, RTN2, NIPAL1, TCF7L1, KLK10, CIMIP2C, COL9A3, MAP3K12, PCDH12, ARHGAP6, PABPC1L, CTSE, DRD4, ARHGEF17, ARHGAP4, HOXB9, RELL2, ARSI, KRT17, MMAA, GMPR, DOK7, KBTBD11, ADAMTS4, CCDC78, AKR1B10, BLACAT1, SRPK3, MMP11, CRACD, RAB38, CBX2, PLEKHB1, NAT1, DMBT1, ADAMTSL2, MRC2, HOXB6, ZSCAN31, RNF215, PRPF40B, DCHS1, NUDT12, DUOX2, BBS12, ANKHD1, HEY2, ADAMTS13, BLNK, DNASE1, THBS3, FAIM2, ARHGAP10, CHST5, TFF1
Column: 12935_2021_2069_MOESM1_ESM.xlsx-DEmRNA-lncRNA-Symbol
Caption: Following data annotation, we obtained 549 miRNAs, **1**  Additional file 1: Table S1. All identified DERs between recurrence samples and non-recurrence samples

Genes (112): ATOH1, FREM1, DOCK11, MPP3, TOX, CASP1, GMPR, PKP1, HOXB9, RABL2A, SRCIN1, LOXL3, ZCWPW1, CACNB1, HOXA2, L1CAM, KBTBD11, CLTCL1, TFCP2L1, AGER, PAQR3, N4BP3, C4orf33, LPL, CASP5, NR3C2, ZNF136, COXFA4L3, ELAPOR1, MPZ, MSH5, OLFM2, PLEKHB1, SLC4A11, TLR3, CCDC78, SCARA3, ARHGAP4, WNT3, BTBD19, CPNE8, UBXN10, TRIM66, CERCAM, MMP17, BMP8A, IL17RD, SGMS2, SLC2A3, SEMA3A, STRADA, IL7, PTK7, EIF4E3, SESN3, RGL3, SLC29A4, IL15, AKAP7, PLAC8, CCL28, RTN2, SLC27A1, SERPINE1, RNF215, SERHL2, ZNF512B, ADAMTS4, DNASE1L3, RILPL1, GPSM1, CRACD, ZNF555, HOXA7, SNTB1, ADAMTS13, SALL4, TRIM36, PPP1R3E, KIF26B, CBX2, CSAD, GPC1, PCDH12, TMEM252, DUOX2, CTSE, ASB16, KLF12, PPM1K, KRT15, MMAA, FBF1, CELSR1, MOB3B, SH3TC2, FABP2, CASP10, WDFY2, XKRX, A1CF, HEYL, RAB27B, SLC1A1, ENPP1, NIPAL1, KIF21B, SLC2A6, SNED1, FAM171B, HOXB6, JAG2
Column: 12935_2021_2069_MOESM3_ESM.xlsx-DEmiRNA-mRNA-negative-Target_gene
Caption: of 6 specific DElncRNAs might target 4 of 18 specific DEmiRNAs. Subsequently, we screened 1**3**  Additional file 3: Table S2. Screening of connection pairs between 4 DEmiRNAs and selected DEmRNAs predicted by (TargetScan, PicTar, RNA22, Pita and MIRANDA)

Paper: PMC8259330
